Gene lists read by software from the paper's tables and supplementary files (Rummagene). Names were converted to human gene symbols, whatever the organism studied; row order is not kept.

Genes (10): RHOA, LCK, CSF1R, CD44, BCL3, CDKN1B, CXCL9, ARHGDIB, DCN, EGR1
Column: 12864_2017_Article_3867.nxml--Genes
Caption: but this observation was not statistically significant on multiple testing (p < 0.11, Table **5**)  Table showing differentially expressed genes (each probe) between pathological complete responders (pCR) and those with no pathological complete response (non-pCR)CXCL9ARHAARHGDIBBCL3CD44CDKN1BCSF1RDCNEGR1LCK

Paper: PMC5506605
